Source: Rummagene, which extracts columns of genes from supplementary tables. Genes are given as human symbols even where the study used another organism, and not in the table's order.

Genes (1178): ARMCX2, CAV1, WNT5A, NGDN, COL8A1, KCNQ1, FGD3, KCNQ5, MALL, ZCCHC24, SYNGR1, SERPINB7, BCAS1, SKAP2, PLCH1, LAPTM5, NRP1, POF1B, RARRES2, MRM3, TGM2, CDH11, CFD, GNAL, CLMP, MATN2, EFHC2, KMO, LRRN4, NAV3, CLDN7, RAB27A, CA8, CRIM1, ATP2A3, SDC4, PGAP6, BPIFA1, SPNS2, APOC2, VSIG2, SLC43A3, RNF25, SLC38A5, ERBB3, PYROXD1, NAPB, FAAP100, HMGN5, DYNC1I1, ITGB4, NOD2, CHTOP, ANKRD44, ANTXR1, FGFR3, NHSL1, SCG5, XYLT1, ANO4, MICAL1, FMN2, RNF125, MAGEA2B, ARNT2, TRIB2, ZNF185, PAX8, CADM3, PRKAR2B, CHI3L1, SIGIRR, IGFBP2, ADAMTS16, PAWR, RBMS3, HPGD, CDC16, GPR19, TSPAN7, EPPK1, PIK3CD, AOX1, RAB25, GYG2, TOR4A, TENT5C, ANXA8L1, GLIPR1, UGT1A6, ZNF616, IRF9, LAMA4, LY96, PAGE2, PRR16, LDHD, TBC1D16, AKR1C2, RGS3, RIPK3, ADAMTSL3, CAMK4, HPS1, RNF170, NIP7, GCNT3, ANXA3, MRPL16, COXFA4L3, MPZL2, DNTTIP2, TGFB2, DPYSL3, PODXL2, NMT2, MYO1A, MX2, CDH1, PLS1, CTBS, CDC50B, PTK6, VGLL3, LONRF1, RUNX3, RFLNA, BCL2A1, TMEM132A, SDS, IFT81, LUM, PRR15L, TTYH2, VCAN, B3GALT6, ABLIM3, SYNE3, SPATS1, ABCC3, AMOTL2, CDC42EP5, RBP2, ZNF165, SLC27A2, IFI16, SYBU, IFI27, MAGEA3, MPZL3, PRAME, CLCN1, ERC2, FAM89B, IGFBP7, GPRC5A, CYTL1, STAC, CTHRC1, SLC23A2, APOLD1, COL3A1, UCHL1, TUBAL3, SACK1H, GNAT1, HTRA1, RNF220, OSBPL6, LSR, SLC24A5, OCLN, EVI2A, ATP6V0A1, AGR2, NNMT, KRT80, AQP3, MAGEA6, ARL11, VEPH1, DDAH1, CD200, RHOU, MYB, TRPC4, NAV2, PSG6, FGF13, MYO1F, PDZK1IP1, TNC, GPX3, PTPRZ1, TJP3, FCMR, GBA2, SYTL1, TYRP1, CD4, GNG11, GLMP, DDR2, TFPI2, ALPK2, RNF43, CREB3L4, CLDN2, TRPV2, NID1, CGN, PPP2R2B, ALOX5, FBN1, GOLGA7B, ARHGAP29, TMEM59, MMP14, LOXL2, ROPN1, COL5A1, GAS7, MEF2C, EXTL1, GFRA1, COL6A2, COL6A1, SLC27A3, LOXL4, PPFIBP2, FBP1, SH3BP1, LRRN4CL, ACACB, GREB1, C11orf52, MYH14, ZNF532, ARHGEF28, RHOJ, KCNMA1, CDS1, DOCK8, CAVIN1, EMP3, MCC, TUBGCP2, DKK1, MAB21L4, SNAI2, S100A4, EDN2, PATJ, HES6, ROPN1B, NDN, ARHGAP8, YBX2, LRRC15, FGF2, IRF4, TMEM45B, MAGEA1, LRRK2, PSG8, EDN1, GPR137B, TNFRSF1B, CORO1A, ACP5, SGK1, MMP7, LAT2, DUSP4, GJB3, GJB1, HAVCR1, CHRDL1, EPHA7, TSPAN1, PHLPP1, BCL11A, RPL15, AREG, ARHGAP45, MYLK, ELANE, SDC3, MXRA8, PRR15, HAS2, PTPRC, TST, FBLIM1, MAGEA8, LCP1, JUP, PSD4, CASD1, PURA, NPNT, MAFF, PCOLCE, SFRP1, AZGP1, LRRC10B, EDIL3, TMEM45A, CHMP4C, DCLK1, AKR1B10, TNFRSF19, ELF3, RASSF5, NRROS, TYROBP, SPOCK1, CD33, CLEC11A, TMEM138, SHISAL1, EPS8L2, ZMYM1, PHLDB2, PIK3CG, IL7R, SERPINB10, RPL7A, MLST8, TNS4, JAM3, BCL2L14, PDE1C, SLC40A1, BTNL9, NLGN1, CLDN4, TGFBI, VPS26C, CHCHD10, MRPL47, SRBD1, TRPV4, HMCN1, GYPC, RNF144A, ADGRF1, FAP, HGD, FLNC, PODXL, FMN1, LAMA5, SEMA5A, ABTB3, PARVB, FAM47E, HOOK2, FGD5, ADCY1, SYK, SLX9, EPB41L4B, GOLT1A, FA2H, PHACTR1, PRMT6, NPR3, ANKRD22, SLC45A2, RBM19, CCL2, SFN, AMN1, BIRC2, DNASE1L1, GIMAP2, TAGLN, FOXA1, LHFPL6, MARVELD2, GALNT6, CSF2RA, ECM1, PLA1A, ZNF626, PDLIM4, GLB1L2, PRAM1, OSBPL2, ALDH5A1, S100A2, CNN1, SOX9, CACNA2D1, TRA2A, F2RL1, NFATC2, CAV2, TGFA, NEXN, KCNAB2, SORL1, GPNMB, MYL10, CD74, JCAD, PRICKLE2, TMEM62, LGALS4, COPZ2, IQGAP2, GDA, RELB, CXCL5, PLG, WDR72, SAYSD1, CREB3L1, CALML4, ITGA4, LYST, GSN, KRT8, TRPM8, PLEK, MOCOS, KRT19, LOXL1, MAPK13, PARD6G, MYO5B, UGT1A10, COL12A1, SEL1L3, LAMA1, OR2Z1, RPL35A, AKT3, EDARADD, CD40, SH3YL1, RGS4, MUC4, KRT23, MYO5A, COL1A1, PMEPA1, COL5A2, HEG1, IL13RA2, LAD1, MFNG, HNF4A, DENND2D, CCDC88C, AXL, HNF1B, DPEP1, KCNK5, FAAH2, NECTIN4, MAP2K6, PLPP4, ETS1, KLK8, ZEB2, FAM89A, ELMO3, FHL1, CEACAM5, CAVIN2, TNFAIP2, THBS1, TBC1D7, ADAMTS1, ESRP1, ARHGDIB, MTCL1, DCDC2, NRARP, CCR1, SDCBP2, CDH13, SHFL, RTL8B, UGT1A7, ACOT11, ZNF445, FILIP1L, PPM1L, FAHD2B, EREG, LIAS, CA14, RIN2, UBE3B, DSE, EFNA3, FAM110C, FUT4, PRRC2B, CXCL16, BCL2L15, DDX24, PAG1, DACT1, RAI14, BASP1, SHISA2, NPR2, IFI44, COBL, CELF2, SASH1, GJA1, TTBK2, ENC1, OGDHL, TSPAN8, GNG2, VTCN1, SAMD12, ITPKB, SPECC1L, SLPI, MRPL15, TRAF3IP2, TBX15, TSHZ3, INHBB, GRAMD4, EFEMP1, HKDC1, PRTN3, FBXO44, C4A, RUBCNL, C3, CHST15, FAM3B, SLC4A4, HEY1, C1orf116, B3GALT5, XK, THY1, CDH2, ST14, MYL9, MAL2, CTIF, MEST, CXCL2, SYNC, PPP1R3C, PLXNA4, NFYA, ST6GALNAC1, LYPD1, TGFB1I1, TIMP2, CORO2A, SIRT2, LPXN, CYBA, TMC5, LOX, ERICH5, ST6GALNAC2, SMARCD3, GPN2, ZNF347, ENPP2, PRSS3, CETN3, P3H2, WWTR1, GRAMD2B, PRSS8, WBP4, MT1X, PPP1R13L, STK32A, RFTN1, NEFL, TTC5, NRN1, ZNF428, SGCB, CBLB, F12, TMEM255A, RAB3B, MICAL2, SCHIP1, SLC12A6, NUP210, SHANK2, SERPINE1, CD96, DAPP1, QPCT, IGFBP3, FN1, LPAR5, MIMS1, FBLN1, ACTN3, CEACAM1, CDCP1, TSPAN9, BAHCC1, SPRY4, ST8SIA1, BDH1, PDZRN3, ALX1, ENTPD1, RCOR3, PTPRH, TMEM139, TMEM47, SLC22A3, JAML, IGFBP4, SOWAHB, NIBAN1, ADAMTS5, FERMT1, CRABP2, ZNF813, IFITM2, SYF2, GPR160, SERPINF1, GAL3ST1, CLIC3, RAD51, DSC2, RAB3IL1, ENGASE, ARL4C, IGSF8, RLBP1, CERS4, FCRLA, COL4A2, DIRAS1, GRHL1, PDGFC, MST1R, BEND5, MREG, LRCH4, EDNRB, OVOL2, TEX10, DDC, NATD1, PALD1, PRUNE1, CD24, ACOXL, EPHA2, BCHE, GLRB, HYCC1, REEP6, WDR74, ACTB, KLK10, TMC4, SYT12, HOOK1, WIPI1, GPR108, HNF1A, SCNN1A, CLDN3, STEAP2, FABP1, ATP1B1, HENMT1, SERPINE2, MLANA, PLAT, EPHB4, AP1S2, CYP27A1, AP1M2, LIMD2, RIOK1, ADGRE2, MUC13, FGFBP2, KIF12, PLEK2, GPC6, IL1RAP, NUDT8, KLHL32, THBS2, CNKSR1, OCIAD2, TAFA5, ALKBH6, KRT7, KLF9, SLC26A4, CAMSAP3, TRPM4, DAAM2, EGFR, FARP2, FGFR4, FUT5, PIK3C2B, FOXQ1, PXDN, PMP22, ASB1, ADAMTS12, FAM78A, GRK4, ITM2A, EHF, MSC, ESRP2, NFASC, C1S, MAP1LC3A, MOXD1, PIGR, EYA4, FGF5, FUT3, ATP1A4, TRAM2, BIK, C6orf136, DKK3, SPINT2, TACSTD2, PAK6, CRIP1, ADAM12, GSDMB, SLC1A4, CCN1, ZFHX4, EPHB2, BAMBI, KLF15, GCH1, S100A14, GSDME, TTC39B, MAP3K7, MIMS2, CCDC80, PTPN6, BPI, HSD17B2, ZNF765, VEGFC, CCDC68, ASPA, FAM171A1, IDO1, C6orf132, ZNF697, CST6, FAM114A1, F11R, POU3F2, RTL8C, PTN, SRPX, SDC2, GLS2, LCN2, SCML4, POC1B, MYO5C, UNC93B1, GPRC5B, NTN4, ST3GAL6, BMP4, PLTP, MYRF, RARRES1, ACTA2, GPM6B, RSL1D1, MMP17, ACSM3, HPDL, SETD9, GRK2, CNN3, SLC18B1, ANGEL2, GPX2, COL9A3, ICAM2, PKP2, ARHGAP23, VIM, MAMDC2, CCBE1, RRAGD, FYN, KAT2B, ST6GALNAC3, CYP4F12, C12orf75, TRIM63, TMC6, KIAA0930, BMP7, CST7, EXPH5, DNER, ARHGAP26, ENG, CPA4, MAP3K6, POU2AF3, HOGA1, MISP, SLC19A2, SGPP2, VIL1, CARD10, DSP, TMEM216, LTF, EGR3, SLC15A4, AATF, RPL3, INHBA, GAPDHS, SLC16A6, BLID, ABI3BP, DUSP1, HSPB7, GPSM3, MARVELD3, NTM, SACK1B, WWC1, PPP2R2C, RSPH1, PDE4B, ASS1, PRSS23, NAGPA, ARMCX1, ANXA9, HES4, LAMB3, ITGB3, LTO1, MME, TYR, PNMT, MAGEA12, OVOL1, CFAP184, HSH2D, FGF1, SGK2, CALB1, CLEC4E, AIF1, ALDH3A1, KLHL6, MUC1, IL32, RHBDD3, HS3ST3A1, LZTS1, DMKN, PCK1, B3GAT1, FABP7, EPCAM, TNFAIP6, IRF6, MAP3K7CL, AKR1B1, ATP8B4, ARHGAP9, CSPG4, PTX3, MPDZ, ATP8B1, NHS, WDR45B, FRAS1, ZKSCAN1, DGKI, DOCK10, PLXNC1, LEF1, CRISPLD2, GJB2, KDF1, PRSS16, TCEAL3, FLRT2, C1R, IL17RB, NMU, PPARG, BGN, FCGR2A, CRACR2A, TMPRSS3, CYP1B1, C19orf33, INPP5F, ST3GAL5, CERS5, P2RX7, S100A16, CYB5R2, SPARC, BSPRY, AKR1C3, DAB2, C1orf21, EPHA3, RPL36, MAP7, IL18, PLAU, PDZD8, KCNK6, NSUN7, BPIFB1, OMA1, MACROD1, WIPF1, ART3, CALD1, STXBP1, CHST11, SEMA6D, GMPR, PDPN, AJUBA, MRPL11, S100B, SNX10, PRUNE2, STC2, SFRP4, IFFO1, GRK5, NACC2, WNT7B, TPCN2, NR4A3, ABCG1, S100A1, GAL, COL6A3, FAM20C, ZNF718, BMP1, CP, SLC31A1, PDGFRB, SALL1, SYN1, SOX5, SLC6A15, XYLB, CAPN3, VCAM1, TSC22D4, CES2, FRMD6, ADAMTS6, FCER1G, KCNIP1, LGALS9, PLEKHA4, ITGA9, SNX30, FGFBP1, KIRREL1, ABCD2, MITF, SPRR3, LAYN, TM4SF4, KANK1, FERMT2, GLYR1, GAGE1, LUZP1, KIF21B, MACC1, PRTFDC1, CNRIP1, PLOD2, NUP62CL, SPINT1, MOG, KLF5, LAMC2, GLB1L, DOCK4, RBM47, PTGFR, FSTL1, APBB1, VAMP8, AZU1, PHYHIPL, ATP8A1, BEX4, AKR1C4, VAV1, TMPRSS4, BEST1, SNCA, CTSV, SERPINA3, BIN3, MC1R, OSTM1, SEMA4D, CLU, TM7SF2, MT1M, TNFAIP3, MRPL3, APCDD1L, MEGF9, AMIGO2, COL4A1, ST6GAL1, ABCA8, HOXA9, VGF, SLC16A3, TIMP3, NXN, EVA1A, KIAA1549L, LAMC1, HMGCS2, GAS1, GRHL2, OLFML2A, NPR1, IL16, HSD17B14, LPL, P2RY2, ASCL2, PCDH1, NAA40, CKMT2, TPBG, RPL14, DOK7, SGCD, IGFBP6, CARD9, C10orf90, SELENBP1, LAMA3, ANO1, PAPLN, PEA15, MRPL39, ERP27, TESC, CKMT1B, PXDC1, C11orf86, RAB38, CCSER1, KCNE3, ITGB6, DPP4, TIPE3, ATP2C2, ITGA3, TM4SF18, RASSF7, CCN2, PSG4, ZBTB21, GPR143, CDH19, SELENOM, SLC16A2, TAF4, MDK, NES, POLD4, S100P, TENM2, MIA, MACROH2A1, LIX1L, SNX7, CSAG2, COL1A2, GRTP1, PPL, TC2N, RHOQ, KATNA1, C21orf91, STARD10, SLC29A2, SLC16A10, SATB1, NFIX, PKP3, AK5, MMP2, SCEL, ACSL5, TRIM49, JARID2, RHOD, AKR7A3, PCSK9, DLC1, INPP5D, PARD3B, GCHFR, PCDHGA12, A2M, PSEN2, PIP4K2B, BCAS3, TMEM92, TUBA4A, LLGL2, DLL3, CHLSN, TMEM158, GJC1, DNAJA4, EPB41L3, KIF5A, INAVA, PRRX1, KRT18, TRIM15, HBG1, PLK2, BDNF, MYRFL, FZD2, DHRS9, TFPI, ARHGAP4, TDRD3, USF2, GSTO2, IFI6, IL6, NSG1, KLK6, ARV1
Column: 1471-2105-15-162-S2.xlsx-NCI60_marker_full_list-Genes
Caption: that epithelial-mesenchymal transition (EMT) is an essential mechanism defining different classes of cancers (Figure **2**)  Additional file 2: Table S1Full list of biological markers highly weighted on each MCIA axis of the NCI-60 data  Click here for file

Genes (176): RASSF4, SH2D1A, SLITRK3, IKZF1, CHCHD10, MYO1G, RASSF5, AATF, DENND3, RAB39B, LAIR1, HACE1, ARHGAP6, DOCK8, YOD1, AIF1, RFXANK, BLM, ISG20, ATP1A3, SEMA4D, DOK3, FYB1, ERBB3, ARNT, ACTB, ARHGAP9, CD3E, DCP1B, SAMSN1, AZU1, ALOX5AP, FCGR2C, SYTL1, MYO1F, MFHAS1, PLEK, ARHGAP15, ARHGAP4, GPD1, HBD, CHAF1A, CD5, SNUPN, MYB, CRYBB1, S1PR4, POLR3E, BPI, TENT5C, TCF7, CD1B, YTHDC2, DUSP22, DENND4A, SH3BP1, CXCR4, RCSD1, VAV1, SURF2, HIC2, HOXB9, SATB1, SPN, FGD3, CCND2, STAR, ARHGAP30, ITGB2, PAXBP1, ANKZF1, SKAP2, ICAM3, AHSP, LAPTM5, NINJ2, RFESD, PTPRCAP, PSD4, WAS, LDB1, ERCC1, SLC12A6, PRAM1, CD38, MACROH2A1, ANKRD10, PVALB, ELP4, FLI1, PRKCB, HCLS1, NFIX, HDAC4, HEMGN, RHOH, PGPEP1, TBC1D1, GRAP, TRAT1, HIRIP3, ACY3, ABHD3, BIN2, SMG7, RAD51, ZNF765, GTPBP2, ARV1, PRTN3, LCP1, HRC, RIPOR3, RASAL3, AGFG2, GTSF1, CD1C, SESN2, SKAP1, NCF4, ATF7IP2, MPC1, PTPN18, LYL1, TUT4, DAPP1, PTPN7, KLHL6, CD4, GIMAP1, INPP4A, CD37, SERPINB10, OGFOD2, CCDC91, RUFY3, SIVA1, SCAI, TBC1D10C, EPB41, RNF138, GMFG, ITGB7, GRAP2, PTPRC, NCKAP1L, CD7, KIR3DL2, ADGRE2, JAK3, TYROBP, FXYD3, RILPL2, RPP25, PHACTR4, PAXIP1, PEG10, PYCARD, PLCB1, PECAM1, SMIM24, GK2, PIK3CG, CORO1A, SLC16A10, CD33, SASH3, ELANE, ITGAL, DGKZ, RAD54L2, SLC18B1, PARVG, SPTB, ATP2A3, CCDC28B
Column: 1471-2105-15-162-S3.xlsx-Leukemia_Markers-Genes
Caption: Analysis (IPA: http://www.ingenuity.com) to discover significant canonical pathways which discriminate different cell lines (Figure **3**)  Additional file 3: Table S2Full list of Leukemia and Melanoma markers (including the corresponding selection criteria) and the IPA functional analysis  Click here for file

Genes (233): CRACR2A, SLC39A4, TSPAN7, PGAP6, GIMAP2, CSPG4, NR4A3, BCHE, CA8, AGMO, RUNX3, ART3, LZTS1, CA14, GPR137B, GNG2, OMA1, ZBTB21, TPCN2, LPXN, SNX7, COL19A1, GDF15, FMN1, ZNF347, PAGE2, TNFAIP3, FCRLA, TBC1D16, ABCA8, MIA, SLC16A6, KANK1, HEY1, GYG2, NATD1, PLEKHA4, IL1RAP, PODXL2, PRRX1, ZNF697, GYPC, EDARADD, GPR143, EFHC2, NDN, GPM6B, HPS1, RAB3IL1, ZNF616, TYR, CYP27A1, GBA2, ZNF428, SOX10, ST8SIA1, MAGEA12, MITF, CDH19, ST3GAL6, TRPV2, APOC2, LIN28A, LRMDA, NAGPA, UBXN8, LDHD, CAPN3, ENTPD1, FGF13, ACE2, GMPR, APOD, MAP3K6, KCNN4, CLCN2, FCER1G, SLC27A3, SLC31A1, ARRDC1, ZNF729, AMDHD2, CSF2RA, TM7SF3, SNX30, SYNE3, DOCK10, EDNRB, PAG1, PLXNC1, RUBCNL, NGDN, KIAA0930, PSEN2, SDC3, MAGEA2B, TMEM255A, CELF2, NFATC2, SGCD, SMARCD3, SRBD1, TRIM63, LRCH4, GPNMB, LEF1, SERPINA3, LRRC58, ITPKB, LIAS, PLA1A, ASPNAT, DCT, DLL3, C10orf90, TRIM49, PRKAR2B, DNER, TM2D1, TRIB2, GJB1, MAGEA1, SPATS1, OGDHL, SIRAL1, PPFIBP2, SPECC1L, STK32A, SNX10, PIP4K2B, MAGEA2, GREB1, TBC1D7, ITGA4, RNF144A, SERPINF1, A2M, MAGEA3, KCNQ5, NPR1, FCMR, MCC, IFT81, MAFF, P2RX7, RNF25, KLF15, UGT1A1, ST6GALNAC3, ACP5, AMACR, SLC24A5, ITGA9, BEST1, TNFRSF18, POU3F2, TYRP1, MLANA, WIPI1, S100B, EYA4, C6orf136, MAGEA8, HMCN1, CKMT2, GAPDHS, SLC15A4, GLB1L, S100A1, ZMYM1, ADCY1, RBFA, BCL2A1, RIOK1, ROPN1B, ROPN1, GRAMD4, ALKBH6, ANKRD44, ST6GAL1, ANGEL2, QPCT, RHOQ, MAP2K6, LAMA1, PDZRN3, SEL1L3, GAGE1, SLC1A4, VGF, RAB38, ATP6V0A1, GOLGA7B, DAAM2, FCGR2A, LRRN4CL, NRN1, GNPTG, SHFL, PHACTR1, TRPV4, PKLR, HES6, MPDZ, MAGEA6, KIF2B, NRROS, RHBDD3, FABP7, PTPRZ1, LYST, PZP, GAS7, HAUS1, PIP4P2, FAM89A, RBM19, ID4, CLTRN, PHLPP1, NLGN1, ABCD2, NFYA, LIX1L, XYLB, USF2, FOLR1, DOCK4, ECM1, CFAP184, ALX1, SOX5, CSAG2
Column: 1471-2105-15-162-S3.xlsx-Melanoma_Markers-Genes

Genes (940): LOX, CXCL11, TP53TG3, COLEC12, TESPA1, SNTN, BIRC7, TBX21, ZNF423, ASPN, TMEM156, AGR3, NME8, SNCB, FCRL6, GAL3ST3, DMBT1, CORIN, DAPP1, LRRC17, DISP3, HOATZ, FAM3B, HP, FXYD1, DNAI7, SCG2, GDF10, RNF128, CRYBB3, KIAA1549, PLEKHG7, TMEM59L, CYP4F3, SLAMF7, NUDT11, CALHM6, IFIT3, SYCE3, BMPER, FCAR, KLK12, EOMES, FCGR1A, GAP43, KIRREL3, CFAP144, DNAAF11, LRP4, DDC, VCX2, S100A9, ELAPOR1, CDK15, CXCL1, ZBBX, THEMIS, IL7, GBP6, LPAR3, SERPINB4, ST18, CD3D, MSX1, TSPAN8, LCN2, CYP26B1, DNAJB13, SAMD9, ITM2C, CA14, SLAMF8, PCP4, DLX6, PATL2, CFAP95, LIN28B, BCHE, EPHA7, ELMO3, MATCAP2, LY9, ABCA8, PLCB4, DCANP1, PLAU, MORN5, DDX25, SLC28A1, GEM, NR0B1, CEACAM4, LHFPL1, LDLRAD1, GREM1, APOA1, TCEAL2, IL2RG, PLEKHS1, INSYN2B, IFT81, RASL11B, GPNMB, GLOD5, BEX1, SLIT1, MCHR1, RAB17, ICOS, OAS1, NNMT, KLRD1, TMEM158, OLFML1, CDK5R2, LCN10, IGLON5, EFS, SPDEF, HAVCR2, UGT2B10, TWIST1, COL4A6, PLN, RUFY4, BATF, ACAN, C1QA, SHOX2, HOXA7, GFRA1, BARX1, MXRA8, C11orf16, WFIKKN2, SIX3, CFAP141, NEFH, COL2A1, MLLT11, ALDH1A2, BCL2L14, COLEC11, CD244, TARP, ITK, NKX3-2, CLU, MAK, PIGR, IDO1, TUBA4B, TNFRSF17, RAB38, CCDC169, ADAMTS5, DNAI1, CD3E, PIEZO2, CYP26A1, VCX3A, XK, PHF21B, CPA2, RTP4, SH2D1A, BAMBI, CLXN, ANXA10, SPAG8, WDR38, FCGR2A, SFRP5, ZCCHC12, OPLAH, ZNF831, VWA3A, ZNF521, SFTPB, FYB1, PLAC1, SULT1C4, PACRG, HTR1D, GZMB, MCEMP1, ITGA8, PTGIS, KRT16, LRP2BP, COBL, GMPR, NKAIN4, CLEC2B, SFRP1, DACT1, PYHIN1, RFLNA, HOXA5, BIRC3, IL27, WNT2B, ADAMTS16, DACT2, TMEM45B, CCR2, KIR2DL4, GZMK, SLCO1A2, CLEC18C, IFIH1, SLC16A12, STAR, LPAR4, AK7, KLK8, SAMSN1, INHBA, ITGA11, CPA1, FAM107A, UPP2, SERPINA1, C6orf118, EFHB, SLC9C2, AMY1A, SCG3, MLPH, NKG7, APCDD1L, PNMT, EYA1, CTAGE4, LY75, ECM2, ADAMTS3, CASP5, EYA4, CTSS, TMEM45A, BEND5, LYZ, MMP2, TNNT3, ARHGAP15, PRRX1, TMEM278, LGALS12, SCN3A, RGS1, LTBP4, LRRC15, TMC1, PIPOX, SCGB1D2, KLRC1, PDZK1IP1, SVEP1, CIMAP2, DNALI1, APOL6, DNAI3, MYL3, CFAP61, IMPG2, ASXL3, MASP1, CENPV, FOXC2, CACNA2D1, SPARC, CFAP73, PKHD1L1, CATSPERD, FAM81B, UMODL1, PDPN, ITGA4, OAS3, FMO1, TSPAN19, ITGB2, CLGN, PTPN5, DCN, CIMIP1, CCL26, SPINK5, PLAGL1, CCL19, SPP1, LHFPL6, DNAAF1, POSTN, THBS2, GOLGA6L9, CTHRC1, MOXD1, CXCL9, TPSAB1, LAMB1, KIT, TDO2, HAS1, COPZ2, CCR3, MSLN, HHIP, KRT6C, CYYR1, FYB2, TMEM190, ANKRD22, ASTL, SLC44A4, LHX1, COL11A1, GPR141, EFEMP1, PRRG4, CDHR4, DKK2, TFEC, JCHAIN, MYT1, UBE2QL1, CD163, SEMA3D, CYTL1, KLK11, RARRES1, PEG3, FBXO17, PDGFD, MS4A8, HSH2D, HFM1, BNC1, MEX3B, SERPINF1, MUC13, EDN3, VWA3B, ST6GALNAC1, EPPIN, TMEM100, FGF7, ZKSCAN7, NECAB2, DNAH9, CD48, MFAP4, CHI3L1, TMPRSS3, CASP1, EVI2B, GPR152, DIO2, RXRG, CCL11, IL10RA, TGFB1I1, SULF2, FSTL1, CLEC4F, MAPK4, FOXN4, TFPI2, AEBP1, LEFTY1, TRO, MAGEA9, TEX12, SNAI2, CDH11, MUCL1, COL28A1, PNLDC1, GBP2, MTTP, SP5, CFAP161, TET1, ENOX1, ADAMDEC1, IL18RAP, LCP2, ALPK2, BASP1, PRSS16, OLFML2B, RSPH1, AIM2, DIO1, SELENOV, RP1, TBX18, CCNO, CLEC4E, PTPRT, TMEFF1, CYP3A5, ALOX5AP, PTPRD, ACTG2, NME5, CDC20B, VCAM1, CTNNA2, DKK1, KLK7, LRRN1, ARRDC5, LRRC49, JAKMIP1, HOXD1, CFAP276, CD3G, KCNE4, KIF1A, SLC22A4, CD40LG, WT1, TRAT1, ERICH3, GATA4, CCND2, CTLA4, GPR171, SLC30A3, STUM, AGTR1, LRRC26, ENPP3, PAEP, CCR4, SSTR3, GIMAP4, CHI3L2, BTK, SV2B, CECR2, ARID3C, IFI44L, ITGBL1, BMP7, CABP4, FFAR4, APOL3, CHRNA6, HTR7, CD1C, USP18, DEFB1, FOXL2NB, CADPS, KLRK1, FBN3, CRYGN, SCGB2A1, ADAM12, ALPG, CCL5, ATP2B3, CYP2W1, UBASH3A, NEK10, DRC1, ATP1A2, SASH3, CLMP, INSRR, MUC15, COL9A3, STPG2, SKAP1, CIMIP6, LRGUK, LONRF2, MYBPH, TTC16, DAW1, SOX11, SULF1, ROPN1L, PCSK1N, HTRA4, ARHGAP26, IL15, DRC5, ID3, SLC7A3, PPEF1, LY96, TBX1, TMSB15A, SOBP, DLK1, WDR49, ADGRF4, IGFL2, CXCL13, RSPH6A, CD247, RTL9, FLRT1, GJB7, CD69, COL6A2, CUX2, PCDH8, SCN11A, IL12RB1, NTF3, CCL4, SCRG1, PTH2R, PLAC9, GRIK4, RNASE6, FSTL4, SFRP4, FXYD3, CFAP77, PCP2, AJAP1, FGF9, SLC28A2, RIBC2, CCL20, CAPN6, PITX2, FBN1, FABP4, CCL21, PTPRC, PGGHG, SIRPG, SERPINB2, NCAM2, HTR3A, VTCN1, CRTAM, CAPN8, MMP13, FREM2, SLC10A4, LEFTY2, EVI2A, NKAIN1, CD38, ZNF683, GDF6, MMP9, STRA8, CD164L2, FLRT3, USH1C, PLA2G2D, VSIG4, RHOH, TTYH1, EPYC, LAPTM5, FILIP1L, CYP2J2, TSPAN7, RSPH10B2, TAGLN, SST, DPT, GPR65, WASF1, AIF1, GZMM, OGN, CILP, PRAP1, SAA1, NEXMIF, RGS17, CTSK, TCEAL5, P2RY10, UGT2B11, TMC5, CD14, EDNRA, DLEC1, NSG1, TRPA1, CFAP53, NT5E, GLYATL1, IL7R, C3, CXXC4, NCR3, TIFAB, STRC, SDK2, ZNF334, GZMH, KLRC3, THBS4, ADGRE1, CACNA2D2, TNFSF13B, LGALS2, PSMB9, GJB2, CFAP74, TCF23, FABP6, GPC3, SLC23A1, CLDN19, SHISA3, TP53AIP1, TPSB2, MATN4, MS4A15, ZBP1, ANPEP, ALPL, COL5A1, ADIRF, MS4A4A, CFAP65, CD70, IGDCC3, MUC1, NEGR1, FLACC1, VAV3, ATP6V1B1, ZMAT4, FYN, CORO1A, SMOC1, ZMYND10, SLC5A1, PLAAT4, PCOLCE2, HMGA2, GPR183, FAP, CXCL14, UGT2B28, C7orf57, RHOBTB1, GSTM3, FOLR1, GSDMC, LRFN5, TNIP3, DNAAF6, SOSTDC1, LRRC71, FCER1A, RADX, SIT1, ASTN1, NRAP, FOXJ1, FCRLA, FN1, CDH18, SDC2, DNAH11, ARSI, UBD, XPNPEP2, MNDA, GPR25, ENKUR, CNTFR, IL13RA2, VIL1, SORCS2, COL6A6, CCKBR, TIMP3, CCR8, ODAD2, TIMD4, USP53, GPR15LG, NTM, KLF14, MYB, GCK, SERPINE1, RHOBTB3, MAP3K19, CCNA1, IGFBP4, CYP4B1, MEGF10, PRSS33, DACH1, ADGRV1, SLAMF6, COCH, PAX2, SLC35F1, APBB1IP, CFAP57, SCG5, GHR, BHLHE22, ABCG5, SCGB1D1, HCK, CYBB, ESRRB, RNF183, TSPEAR, SCGB2A2, FMN2, CATIP, MUC16, SAA2, GAS2, SIGLEC8, C1QB, TYROBP, CLDN6, F2RL2, LGR5, SFRP2, VCAN, AMY2A, TNN, DYDC1, MAGEL2, FASLG, IGF2, CD2, NDP, CLEC7A, OBP2B, TCF7L1, IRF4, ABCA6, CIMIP2B, LYG2, P2RY12, BMP4, NQO1, PHC1, MS4A6A, CRISP3, KCNC1, OMD, IGF2BP1, STAP1, PTCRA, SPSB4, SAMD3, TUBB2B, CXCL12, MATN3, GRIN3B, ID1, PLAAT2, TEKT1, FZD2, CRISPLD2, CFAP52, KLRC2, COL5A2, UNC80, NXNL2, TTLL10, SALL1, COMP, FMO2, IL40, CHL1, UGT2B7, IL5RA, SERPINB3, BBOX1, CEL, THSD4, CSAG3, SV2C, CLDN10, CCDC78, MNS1, XCL2, IL2RB, ESR1, SPMIP5, KLRB1, IGF2BP3, CFAP100, TIGIT, ETV1, CHODL, NWD1, SPMIP6, LGSN, SERPINI2, SHBG, SPATA32, SRPX, FBN2, CD53, LUM, ADH1B, CFAP45, SYBU, CD1E, SPOCK1, HOXA9, TNFSF14, KRT6A, GRAP2, PPARGC1A, NUAK1, GAS2L2, KREMEN2, CFAP70, CRLF1, FZD10, CABCOCO1, PI15, EHF, TOX3, C1orf87, CCDC181, RANBP3L, PAPPA2, ERAS, GRM7, DHH, SMTNL2, FXYD6, CCL2, FCER1G, SPAG1, ELFN2, ARNT2, MYCBPAP, PDE1C, GZMA, CD33, NLGN1, F13A1, SLC15A2, ARSL, POPDC3, PRSS21, CCN6, GJB1, ANOS1, CARMIL3, DPYD, SLAMF1, NID2, PTGDR, ERN2, GPR18, ADCY2, GPR88, PKIA, NTRK3, ALDH1A3, COL10A1, CDHR3, CYTIP, OVGP1, STPG3, SLC6A13, AKAP14, MAGEC1, DRC7, CXCL10, CCDC80, FAM20A, GLT8D2, DACH2, DEPTOR, LCA5L, HPR, AGBL2, GLI1, ABCG8, PLA2G4F, PENK, GPR17, MFAP2, LRG1, CYP4Z1, FAT3, TEKT2, TTC29, CIMIP2C, CATSPER1, CCR7, CYP4A11, PLA2G2A, CALB2, INA, CPLX2, LY86, TPPP3, SALL2, TMEM132B, FGL2, GNLY, FGF17, TRIM31, CD36, CFAP47, C3AR1, SH2D1B, IL21R, TWIST2, HOXA4, NEK5, ZCCHC24, HAL, GRAMD1C, MN1, PCOLCE, CCL13, EYA2, NTN3, FCGR2B, ACSL5, KIRREL2, LSAMP, TNC, PCDH9, RAB3B, ITIH2
Column: 1471-2105-15-162-S5.xlsx-Ovar_subtype_markers-Genes
Caption: full list of selected genes and their enriched pathways are provided in Additional file **5**  Additional file 5: Table S4Functional analysis of the ovarian subtype markers  Click here for file

Paper: PMC4053266
